Paper: PMC9822106 (part 160 of 178)
Source: Rummagene, which extracts columns of genes from supplementary tables. Genes are given as human symbols even where the study used another organism, and not in the table's order.

Column: pcbi.1010761.s009.xlsx-Fib_GEMs-V3360
Genes (18): AKAP17A, ZNF385D, IQCN, DOP1A, SPON2, TTC39B, PWWP2A, ARHGEF11, MAFF, MED1, UPP1, VPS9D1, FANCA, ZNF180, ZNF652, LYAR, PCNX1, ZBTB16

Column: pcbi.1010761.s009.xlsx-Fib_GEMs-V3361
Genes (17): LAG3, GMIP, U2AF1, ALG13, ZNF552, CERK, ACBD4, PHC2, SF3A2, DOT1L, ARHGAP11B, IGFBP4, SMAD1, PSMA6, ITGB6, ITIH5, PTGDR

Column: pcbi.1010761.s009.xlsx-Fib_GEMs-V3362
Genes (14): HOOK3, LYL1, CBL, GDF11, NAIP, CAMK1, FBRSL1, ARID1A, CCDC141, SESN2, DDHD2, CABP4, ZFP90, PLA2G2A

Column: pcbi.1010761.s009.xlsx-Fib_GEMs-V3363
Genes (18): SMARCC2, ITGB6, JAZF1, H2AX, SLC43A1, DKK1, EPC2, KANSL2, TMEM116, NTRK2, PDE6B, TAF1A, INSR, TFPI2, GATAD2A, TNFRSF9, PIDD1, KLF12

Column: pcbi.1010761.s009.xlsx-Fib_GEMs-V3364
Genes (17): ZNF799, SOCS7, LYVE1, ABCB10, ZKSCAN3, IFIT5, KCNMB3, PDPR, ULK4, PDE7B, TNNC1, TMEM181, ZNF626, PKN2, DNAJB4, ZNF48, FNDC3B

Column: pcbi.1010761.s009.xlsx-Fib_GEMs-V3365
Genes (17): WDR59, ACTG2, KPNA5, AGR2, CDKAL1, SLC9A8, SYNC, PMS1, FNDC3B, KLF16, GOLGB1, SPTLC2, DUSP28, SENP5, PUS10, RAD54L2, RND1

Column: pcbi.1010761.s009.xlsx-Fib_GEMs-V3366
Genes (16): WRN, IKBKE, NR2F2, ANKRA2, GDF15, FCHO1, TMTC1, KRT16, NXF1, DAPK2, KDM4C, RASGEF1B, CCNY, NR4A3, UBE4A, PRR12

Column: pcbi.1010761.s009.xlsx-Fib_GEMs-V3367
Genes (17): PIDD1, MT1M, ADGRL4, DENND4A, CAVIN3, LYRM7, RCAN2, VCAN, CPAMD8, SMPD1, ESF1, C6orf47, C2CD3, MTRFR, PSCA, PRH1, ZNF383

Column: pcbi.1010761.s009.xlsx-Fib_GEMs-V3368
Genes (19): TRAPPC8, ITPKB, CCDC7, EDNRB, ASPN, ZNF606, MYSM1, MLLT6, USP4, KMT2C, SLC12A6, OSBPL7, VAV1, OPA1, TSPOAP1, CACUL1, MAML1, NUAK1, ZNF7

Column: pcbi.1010761.s009.xlsx-Fib_GEMs-V3369
Genes (17): NKRF, SERPINB9, BCLAF3, DNAJC10, NUDT17, CHUK, CREB5, SEC24D, DCP1A, ST8SIA1, KLHDC10, IL4I1, RGS18, EXOC3, FES, PNPLA8, RAB13

Column: pcbi.1010761.s009.xlsx-Fib_GEMs-V3370
Genes (16): FEZ1, AKT2, ABCG1, C1R, SNAPC1, FAP, GNG11, FRS3, CMIP, ATP8A1, VPS13C, DEPP1, TET2, PLPPR2, KMT2D, GRAMD4

Column: pcbi.1010761.s009.xlsx-Fib_GEMs-V3371
Genes (16): SATB1, IFI27, MT2A, TFF3, SLMAP, SWAP70, ANKH, KBTBD3, ATP1B3, MAOB, SEMA4F, RFESD, ARID3A, SIRPA, GSR, DPF2

Column: pcbi.1010761.s009.xlsx-Fib_GEMs-V3372
Genes (15): ZNF776, DSG3, MIDN, MEF2C, OAS2, SIT1, RPGR, USP20, DPP4, APP, CPSF7, CCDC82, IER2, SLC5A3, PTAR1

Column: pcbi.1010761.s009.xlsx-Fib_GEMs-V3373
Genes (18): GPS2, TTC13, SETD6, GNA15, NDRG1, BICD1, APBB3, VIM, C2CD2L, ZNF736, CLK4, TSC1, ACSF3, NOMO3, ZNF414, ARHGEF3, TRAPPC10, BNIP3

Column: pcbi.1010761.s009.xlsx-Fib_GEMs-V3374
Genes (17): CCN1, RUNDC1, LAMA3, GPX2, TUBB, TGFBR1, RINL, CES4A, CCNK, VIM, RBM26, PAFAH2, IRGQ, SPHK1, ACOX1, MLLT10, ANGEL2

Column: pcbi.1010761.s009.xlsx-Fib_GEMs-V3375
Genes (15): F2R, SMAD4, RNF141, HSPA1B, MEF2D, SNX22, SMAD5, ACTC1, CAMKK2, TAPT1, FUT4, ZCCHC24, IL23A, TMEM131, ATG16L2

Column: pcbi.1010761.s009.xlsx-Fib_GEMs-V3376
Genes (15): DHX38, CCDC180, SECTM1, ZSCAN12, CHML, NAP1L3, ZNF665, MAOB, TOR1AIP2, CTSB, CHIC1, AVL9, CCDC174, AEBP2, LAMP5

Column: pcbi.1010761.s009.xlsx-Fib_GEMs-V3377
Genes (18): PLTP, EPS8, ZNF141, NEK5, TYMP, ESM1, ZNF510, JAG2, FST, RBSN, ZNF426, INPP5B, SLC8B1, ETV6, TMEM260, MYL5, MTG1, TRIM23

Column: pcbi.1010761.s009.xlsx-Fib_GEMs-V3378
Genes (17): H2BC5, ZNF583, ZHX2, ZNF347, HSPA1A, PPP3CB, SYTL2, FBXO38, MMP10, PNPT1, MTERF1, NUAK2, HBA2, WDTC1, TMEM245, VPS52, RBM27

Column: pcbi.1010761.s009.xlsx-Fib_GEMs-V3379
Genes (16): N4BP1, FAABTP, TC2N, RUNX2, C21orf91, RAMP3, MZB1, C19orf33, PLCG1, ULK3, DAB2, MARCKSL1, INO80D, BTG2, NEU3, ARHGAP1

Column: pcbi.1010761.s009.xlsx-Fib_GEMs-V3380
Genes (18): EPG5, TOB1, LYST, NBPF15, NPIPB4, CYP3A5, PLOD2, SNX14, ZNF500, TNRC6C, FBLN2, XBP1, HBA1, ELL, GNS, RGS4, ORMDL3, PREX1

Column: pcbi.1010761.s009.xlsx-Fib_GEMs-V3381
Genes (15): NISCH, MTRFR, FBXO32, BRICD5, RNF39, C5orf63, CCRL2, STX11, ZNF76, CPEB2, SLC71A2, LENG8, AGFG1, TNF, TRIM11

Column: pcbi.1010761.s009.xlsx-Fib_GEMs-V3382
Genes (18): BNIP3L, SLC25A20, DHX30, LETMD1, ARFGEF1, ARHGAP12, RCBTB2, ELMO1, ABCA4, CDK1, SNN, CLDN1, DNAJC27, PPP1R12B, BOLA2B, PLXNC1, EHBP1L1, CTTN

Column: pcbi.1010761.s009.xlsx-Fib_GEMs-V3383
Genes (16): FUOM, SMAD4, AZGP1, BAG3, LIPA, ANPEP, LRP3, FYCO1, LIPE, STK36, ZNF316, DOCK11, ANKH, CXCL3, FLT1, DIABLO

Column: pcbi.1010761.s009.xlsx-Fib_GEMs-V3384
Genes (13): NPIPB15, RANGRF, ACP5, POLM, PCMTD2, PRR7, FXYD1, SMAD7, ZNF384, KLF4, KMT2D, GAB3, ZNF277

Column: pcbi.1010761.s009.xlsx-Fib_GEMs-V3385
Genes (16): LRRC27, ZFP91, BEX5, RUNX3, BCL9L, NAGA, PLEKHG3, DCAF1, TENT4A, TNFAIP3, MIS18BP1, CEP126, NR1D2, TNFRSF4, STN1, STX11

Column: pcbi.1010761.s009.xlsx-Fib_GEMs-V3386
Genes (18): HSD17B7, ISG20, GAS6, L3MBTL4, GMEB2, TMEM267, TRANK1, ADPRM, CBL, ZNF549, TMEM40, AP1G1, ACOT4, SPRY1, DHX30, C5AR2, FAS, CCNT2

Column: pcbi.1010761.s009.xlsx-Fib_GEMs-V3387
Genes (14): TOP2B, RBM15, TATDN2, VCAM1, ADAMTS1, S1PR3, DYNLT2, MPPE1, MEX3C, SP1, TMTC1, GPD2, TSPYL4, SLC30A4

Column: pcbi.1010761.s009.xlsx-Fib_GEMs-V3388
Genes (18): MAP3K8, CREB5, SLC26A11, CORO7, IGIP, FAM193B, DCAKD, SPRR3, ARID4A, RNF138, RNFT1, NECTIN2, POGLUT1, ITGA5, CCDC152, TTC38, A2M, FGFR1

Column: pcbi.1010761.s009.xlsx-Fib_GEMs-V3389
Genes (15): GON4L, MMP1, BORCS5, CXCL3, ARHGAP1, SRGAP3, C10orf95, TCEANC2, TFE3, ZBTB20, SRRT, SMNDC1, ZBED4, BRD10, CENPL

Column: pcbi.1010761.s009.xlsx-Fib_GEMs-V3390
Genes (17): CRTC3, POLR1F, ZNF776, PLCE1, PIK3R1, SGPP1, PLB1, ZNF790, PRR14, SNAI1, COG2, SEC24C, PDPN, TASOR, NFKBID, DCAF1, MTMR1

Column: pcbi.1010761.s009.xlsx-Fib_GEMs-V3391
Genes (18): DCLRE1C, ZC3H7A, CREB1, CHN1, SLC26A2, ABR, GPHRB, BANP, JAKMIP2, GPR155, TMEM204, ADA, RBM34, ZNF48, PARP8, NCOA7, SEC24C, THBS4

Column: pcbi.1010761.s009.xlsx-Fib_GEMs-V3392
Genes (19): INPP5B, BCL2L1, GSR, CIPC, FOXJ2, ANO9, USP4, GPALPP1, TUG1, LRRN3, SRF, SLC25A45, KLHL36, PUM2, ZZEF1, MAML3, USP38, NEMP2, SAMD10

Column: pcbi.1010761.s009.xlsx-Fib_GEMs-V3393
Genes (18): ZNF160, BRAF, STYX, AP3M1, P2RY11, ATP8A1, CBL, TMEM156, ARID3B, TMT1A, OGFRL1, GPR146, CIPC, ZNF528, TBC1D5, QSOX1, HELLS, ITGA4

Column: pcbi.1010761.s009.xlsx-Fib_GEMs-V3394
Genes (16): TRAF5, CXCR6, TRMT6, PPM1K, LIG4, PATL1, ADH7, NEU1, PGPEP1, TBC1D25, RETREG3, TMEM144, LYAR, ZNF875, DUSP16, CSNK2A2

Column: pcbi.1010761.s009.xlsx-Fib_GEMs-V3395
Genes (18): DUSP28, ERMAP, APH1B, ZNF33A, SLMAP, PLAGL1, BDP1, TAF13, FYRD1, TPCN2, RBM47, B3GNT7, LAG3, FAXDC2, SPINK6, CIDEB, LRRC37A2, NLRC4

Column: pcbi.1010761.s009.xlsx-Fib_GEMs-V3396
Genes (17): INTS4, NAA40, STAT2, TTLL4, RPS6KA5, ASGR1, NLK, APOBEC3F, ZNF217, EEIG1, HVCN1, CATSPERG, STX3, SIPA1L1, CPSF7, ZFR, DUSP28

Column: pcbi.1010761.s009.xlsx-Fib_GEMs-V3397
Genes (15): SPOCK2, RRAGD, PABIR2, ZXDC, ERN1, ZFYVE16, MED16, CLASP1, MRNIP, SFRP2, HYPK, LMNA, PDE4DIP, NBN, NSUN3

Column: pcbi.1010761.s009.xlsx-Fib_GEMs-V3398
Genes (17): GPAT4, MNMIP1, SOCS1, RGCC, ZNF740, ST8SIA4, S100A13, RAPGEF2, VPS54, CSNK1G3, LIPT1, IP6K1, CISH, NUDT19, PTPRN2, MEMO1, HIF1AN

Column: pcbi.1010761.s009.xlsx-Fib_GEMs-V3399
Genes (16): GATAD2B, TCOF1, ZNF333, STEAP1, ARHGEF6, RHOV, RNF24, SNX18, ACAP3, ANKRD42, EDRF1, MIIP, SLC23A2, STXBP2, CD74, TSPAN13

Column: pcbi.1010761.s009.xlsx-Fib_GEMs-V3400
Genes (15): RNF113A, PRIMPOL, TUBGCP4, ZNF10, EGFL6, MMP25, CNNM2, MMP9, PRRT3, PPP6R2, CSGALNACT2, ASTE1, TMEM40, RUNX1, MYL5

Column: pcbi.1010761.s009.xlsx-Fib_GEMs-V3401
Genes (18): UCN, TBXAS1, LTN1, ZC3H18, ZNF37A, MAPK8IP3, RUBCN, ARL4A, VILL, TMEM106A, TSHZ3, PRF1, MFAP4, UBE3D, ANKRD42, FKBP11, GRN, KPNA2

Column: pcbi.1010761.s009.xlsx-Fib_GEMs-V3402
Genes (14): B3GNT5, ZNF605, THRA, ARRDC2, ADTRP, ASCL2, RERE, AGO1, ZNF430, NAMPT, RAB24, ITGAX, DENND11, DEPDC5

Column: pcbi.1010761.s009.xlsx-Fib_GEMs-V3403
Genes (17): RAB3GAP1, PEX6, NUMA1, RASSF6, KRI1, SUMO4, DXO, GPD1L, SPINK5, NPC2, IL4I1, ZNF8, SNX29, FES, ZSWIM6, PTPRS, ZNF324

Column: pcbi.1010761.s009.xlsx-Fib_GEMs-V3404
Genes (19): ZFYVE16, GOLM2, SLC7A11, NPRL2, CCDC14, MTUS1, SLC2A14, ZHX2, OAS1, FAM110A, ADAM17, DENND4C, NHLRC4, ZNF776, SLC7A6, ACP6, TCF20, ZNF638, DDX10

Column: pcbi.1010761.s009.xlsx-Fib_GEMs-V3405
Genes (16): MAPDA, SF3A2, MFGE8, NEK4, GCH1, HK2, BTAF1, NEU1, SLCO2A1, KLHL17, RETREG1, SNX14, AMMECR1, SPOCK2, ZNF26, ASNSD1

Column: pcbi.1010761.s009.xlsx-Fib_GEMs-V3406
Genes (16): CLEC16A, HSPA6, OTUD7A, ZNF134, ALG11, CCNT2, MAN2A1, EPHX2, ZNF440, LAMB1, TIMP3, CABIN1, MIGA1, ZNF420, ATXN1L, ZNF212

Column: pcbi.1010761.s009.xlsx-Fib_GEMs-V3407
Genes (17): MMP17, TNFRSF10A, TBCCD1, CAMK1, FDXACB1, NKAPD1, NNT, SFN, WHAMM, C1S, CEMIP, TRPS1, STAT2, MAPK8IP3, ZNF83, CYP2R1, MX2

Column: pcbi.1010761.s009.xlsx-Fib_GEMs-V3408
Genes (17): TFE3, NDRG1, ZNF778, YBX3, CHKB, RAB31, HCAR2, ELL, KLHL28, PLEKHG3, RLN2, NLRP1, DSG3, PIAS2, SELP, SUZ12, FXYD1

Column: pcbi.1010761.s009.xlsx-Fib_GEMs-V3409
Genes (17): APP, NBR1, MBNL3, EDN1, MVB12B, TRPM2, ATP11B, SOCS3, RAF1, PPM1D, H4C8, PECR, UBQLN2, NEDD9, CLU, KSR1, RNF44

Column: pcbi.1010761.s009.xlsx-Fib_GEMs-V3410
Genes (16): PAQR3, SMARCA2, ANKRD27, ALS2, IL10, ZNF587B, PPP1R3F, AMPD2, FOSL2, KLHDC4, SH2B3, ORC4, SLC46A3, IFRD1, SSBP3, KANK3

Column: pcbi.1010761.s009.xlsx-Fib_GEMs-V3411
Genes (18): SIDT2, DCP1A, CCL11, SCAMP4, RDH11, SERF1A, QRSL1, KIF13B, PARP12, GMIP, ULK3, EDEM1, PLAGL2, CRADD, BCOR, BNIP3L, LYN, EDN1

Column: pcbi.1010761.s009.xlsx-Fib_GEMs-V3412
Genes (18): PPM1K, ACADSB, DNAAF9, TOR4A, TRUB1, SFN, AP2B1, ITGA5, GAB1, CWF19L2, ZNF324, ZNF646, CYB561D1, PPFIBP1, VCL, KRT15, NEDD9, FGFR1

Column: pcbi.1010761.s009.xlsx-Fib_GEMs-V3413
Genes (13): EML4, GNA15, CPEB4, ZNF665, INKA2, SCYL2, LGALS8, KDM4B, ZNF329, AP2B1, RAD9A, POU2F2, NRL

Column: pcbi.1010761.s009.xlsx-Fib_GEMs-V3414
Genes (17): FAM117A, PIK3AP1, ARID3B, SNED1, DCAF16, ACCS, ARL17A, YOD1, ST3GAL6, ZBTB38, ZCCHC7, HDDC3, KLHL28, ANXA3, TOB1, C19orf38, LILRB3

Column: pcbi.1010761.s009.xlsx-Fib_GEMs-V3415
Genes (15): ZFPM1, RIC8B, OSBPL11, GTSF1, TMOD1, MAGIX, NCOA6, MTM1, IFI27, RNASE2, LTB, ST8SIA4, USPL1, ZNF28, BACE2

Column: pcbi.1010761.s009.xlsx-Fib_GEMs-V3416
Genes (18): TCOF1, FAM13C, RNF41, CAPN12, BRD10, GEM, ADGRL2, RPRD2, FAM169A, SIRT1, C1R, ZNF256, NPRL2, FAM78A, FMO4, TRIM13, PBX4, TRIM8

Column: pcbi.1010761.s009.xlsx-Fib_GEMs-V3417
Genes (15): SLC40A1, PRKCE, C3orf38, ZNF770, LSM14B, CLEC2D, VCAM1, STK38L, EPS8, HBEGF, KDM2B, LTO1, LYN, RHBDF2, CHN2

Column: pcbi.1010761.s009.xlsx-Fib_GEMs-V3418
Genes (16): ZNF839, IGIP, SAP30, LHFPL6, ISG20, PACS1, STAT2, HIVEP2, ARL8A, RAD1, INAFM1, PLEKHF2, SAMTOR, CCR1, YPEL4, LAMC1

Column: pcbi.1010761.s009.xlsx-Fib_GEMs-V3419
Genes (18): IGFLR1, KYAT1, SMNDC1, ACACB, ZNF287, GNLY, DUSP23, DIABLO, MPP7, SERPINF1, ATG9B, ZNF561, DNAJC13, GLYR1, VHL, S100A11, CTSD, DBT

Column: pcbi.1010761.s009.xlsx-Fib_GEMs-V3420
Genes (17): MPP1, COL13A1, E2F3, CHML, ZYG11B, RANGRF, ANKS1B, NUDT7, MAP1LC3A, PCOLCE, MYSM1, DMKN, LYAR, NBPF20, SLC25A53, HEATR3, SLC6A16

Column: pcbi.1010761.s009.xlsx-Fib_GEMs-V3421
Genes (17): ITGB6, PRDM1, RC3H1, PCBP3, CHMP6, SPARCL1, CCDC136, ERCC5, FCHSD2, TCEANC, PEX6, DUSP16, WDR59, KIAA0319L, SAMD10, RCOR1, APOL2

Column: pcbi.1010761.s009.xlsx-Fib_GEMs-V3422
Genes (18): BLOC1S3, PNPLA8, ZNF551, RBM15, DUSP4, PRPF3, OXR1, ABAT, RPGR, CCDC152, SPNS3, TNFRSF18, TRAPPC8, TRMT10C, CREB1, BNIP3L, CTSW, COL17A1

Column: pcbi.1010761.s009.xlsx-Fib_GEMs-V3423
Genes (17): FANCB, MAP3K11, SLC6A16, MKNK1, RAB3GAP2, ZNF74, CYB561D2, SMPD1, DGLUCY, DLG1, PRR7, METTL15, LIMS2, DHX34, PROCA1, SDCBP2, PGF

Column: pcbi.1010761.s009.xlsx-Fib_GEMs-V3424
Genes (17): NRP2, HCFC2, PMP22, ANKRD36B, ABCB4, WDR5B, MRPS31, RUNX2, RNF113A, ZNF517, WDR89, COA6, NRL, CNNM2, RBM10, SLC7A11, SAA1

Column: pcbi.1010761.s009.xlsx-Fib_GEMs-V3425
Genes (18): IGFL2, ANKH, LYVE1, IRAK4, ABL2, SORBS2, BRPF3, MESP1, SLC16A10, RHPN1, H2BC11, BRD10, MAL2, PBXIP1, ITPRIP, KLHL9, NPAT, CTHRC1

Column: pcbi.1010761.s009.xlsx-Fib_GEMs-V3426
Genes (19): ANKRA2, PGBD2, CPD, ZBTB38, XBP1, ATMIN, SLC38A12, CDAN1, ANGEL2, STK39, KRT15, OGG1, FBXO48, ARHGEF26, TANGO2, MLLT3, ATOSA, CTBP2, FZD10

Column: pcbi.1010761.s009.xlsx-Fib_GEMs-V3427
Genes (17): DDX60L, MAFK, ZNF615, USP6, SLC25A36, TRIB1, NOTCH2, USP21, RALGPS2, ASPSCR1, STK11, FEM1B, KLHL3, ANKRD36B, PPP1R3B, TAFA2, XPA

Column: pcbi.1010761.s009.xlsx-Fib_GEMs-V3428
Genes (14): BCO2, TFRC, EDN1, MTM1, DRC8, BGN, LRIG2, MCAM, TCAP, S1PR1, RNF44, NEK8, ERCC6L2, RNF141

Column: pcbi.1010761.s009.xlsx-Fib_GEMs-V3429
Genes (16): NEMP2, ABHD14A, ENGASE, TMEM176A, GOLGB1, SLX1A, STX17, MYD88, SESN1, FHOD1, DBF4B, ITPRID2, IST1, AMZ1, ZSCAN16, ING3

Column: pcbi.1010761.s009.xlsx-Fib_GEMs-V3430
Genes (16): MYC, LAG3, THBS2, TNNT1, FOSL2, MYLK, KMT5C, AMPD3, ENPP2, IGSF8, ZNF516, KDM1B, OTUD5, SAMD4A, ZNF517, NPC1

Column: pcbi.1010761.s009.xlsx-Fib_GEMs-V3431
Genes (16): GRAP, DCUN1D1, SLC25A30, YBX3, SMAD3, ZDHHC1, ZNF429, EEIG2, RC3H1, ZNF550, ZNF426, CCDC159, TRIP12, KLHL20, CSNK1G3, COL4A1

Column: pcbi.1010761.s009.xlsx-Fib_GEMs-V3432
Genes (17): PRKAB2, PLEKHM1, PREX1, ZDHHC21, SLC25A37, CCDC126, STAM, GBP3, PRKCE, MB, PDE4DIP, OTULINL, ZBTB49, ZNF484, ABHD5, ZNF800, IKBKE

Column: pcbi.1010761.s009.xlsx-Fib_GEMs-V3433
Genes (19): NDRG2, IL1RAP, ZNF251, ENPP5, METTL16, NGLY1, RAB3GAP1, MYO5A, TATDN2, MYO6, ARHGAP24, HELZ2, SBSN, MKNK1, POC1B, TOR4A, ASCL2, GLT1D1, EPC2

Column: pcbi.1010761.s009.xlsx-Fib_GEMs-V3434
Genes (18): MFSD11, ZDHHC6, TMEM41B, FAM53C, ITGA9, LAMB3, ID3, UBA1, SETBP1, TMEM106A, PEX1, AP1G2, FNIP2, FICD, DNAH1, LAPTM4A, PCED1B, GAPT

Column: pcbi.1010761.s009.xlsx-Fib_GEMs-V3435
Genes (18): SPIN2B, NPW, F13A1, ASNS, CHD7, TRAF3, FCHO1, C6orf132, KLK8, MPZL2, CD24, KIN, ERO1B, FILIP1L, CXXC1, AUTS2, LRIG2, TRIM59

Column: pcbi.1010761.s009.xlsx-Fib_GEMs-V3436
Genes (16): STXBP2, LRRC75A, TNFRSF18, ABCD4, EP400, BCL2L1, CYP27A1, USP6, GNPAT, GOLGA4, RBBP5, PDGFRA, RPRD1A, GLCCI1, ABAT, LDLRAD4

Column: pcbi.1010761.s009.xlsx-Fib_GEMs-V3437
Genes (16): S100A14, LGALS1, NINL, SMG7, NEIL1, PELI2, SLFN13, PTPRJ, HDAC7, KDM1B, FCSK, CHD1L, PPFIBP1, MYL5, ZNF439, APOL2

Column: pcbi.1010761.s009.xlsx-Fib_GEMs-V3438
Genes (16): ZBTB1, SENP5, SEMA6A, MUCL1, PPP1R14B, STARD3, MLH3, CPVL, TTBK2, SPIDR, PROX1, CEP162, ZIK1, SOD3, CLEC14A, TRIM14

Column: pcbi.1010761.s009.xlsx-Fib_GEMs-V3439
Genes (17): PTPRJ, SYNM, SDR42E2, IL11, JAK2, SLC16A7, SLC2A3, C10orf95, ZMYM3, AP1S2, LDLRAD4, RIN2, DYNC1LI2, ACAD8, PLCB1, SERPINB5, PLEKHA2

Column: pcbi.1010761.s009.xlsx-Fib_GEMs-V3440
Genes (15): POLR2A, TRIM46, FAM111A, SUGCT, VPS45, DNAJB4, PCDH9, KPNA6, COG8, DDI2, ZCCHC3, ARHGAP19, ERRFI1, EEIG2, ZNF615

Column: pcbi.1010761.s009.xlsx-Fib_GEMs-V3441
Genes (17): ZNF502, TMUB2, ZNF44, SEC23A, USF1, PTGDR, RENBP, POLL, KCNK5, LRCH3, CYB561D2, ADAMTS2, KCNK6, CDKAL1, ZNF600, ANKAR, TAF4

Column: pcbi.1010761.s009.xlsx-Fib_GEMs-V3442
Genes (19): MTHFSD, FOXN2, COX18, KLHDC1, COG8, WDFY1, KLF8, MAP4K2, COL7A1, TPRN, TET3, NCAM1, SBNO1, KCTD13, FLVCR1, ZNF773, LATS1, PTGR3, OMD

Column: pcbi.1010761.s009.xlsx-Fib_GEMs-V3443
Genes (18): CCSAP, S100P, GOLGA8A, SLFN12L, PRRX1, SEC24A, PGF, LRRC27, ZNF284, RAMP1, IPMK, MAP3K7, NPIPB4, TRIM52, APOL2, CIART, NR2F1, CHRNA1

Column: pcbi.1010761.s009.xlsx-Fib_GEMs-V3444
Genes (18): TYW1B, EREG, SYNJ2BP, BCL2L11, PIGN, CFL2, GPBAR1, CHERP, KCNJ8, CCDC91, APLN, HTRA1, AKNA, CTHRC1, UBXN11, HK2, PXN, INSR

Column: pcbi.1010761.s009.xlsx-Fib_GEMs-V3445
Genes (19): SRGN, ZNF773, RAB24, FAM228B, NPL, MIIP, ZNF281, CRACR2A, CTSV, PRKACA, LRIF1, PARP6, RPS6KC1, ZNF48, POLR2M, DRC8, ASXL2, ERAP1, DMTF1

Column: pcbi.1010761.s009.xlsx-Fib_GEMs-V3446
Genes (17): ABRAXAS1, MAPDA, MMP14, C1QTNF3, TLR2, P4HTM, PCMTD2, LGALS3BP, RNF113A, CCDC3, USPL1, STXBP5, ZNF280D, ZNF347, ARHGAP35, MTO1, CRACR2A

Column: pcbi.1010761.s009.xlsx-Fib_GEMs-V3447
Genes (17): GPR68, GPR27, ITGA4, GNGT2, MDFIC, ZNF747, S100A4, RADX, ACOT4, AKAP10, SNX13, FOXN2, MAP3K10, NQO1, RPS27, ATF2, SUGP2

Column: pcbi.1010761.s009.xlsx-Fib_GEMs-V3448
Genes (16): MNDA, CAV2, CDA, SORD, ZKSCAN8, SAMTOR, TNKS, EME2, TOB1, DENND2C, PBX4, POGK, ADAM17, ZNF540, CCDC82, OPA1

Column: pcbi.1010761.s009.xlsx-Fib_GEMs-V3449
Genes (17): PABPC1L, RGS16, OTUD7B, MBD5, CPNE7, SERPINB3, ASS1, APP, GBP5, ANKDD1A, CWC22, TNFSF10, TOM1, PLVAP, CACNA1A, PACS1, RBKS

Column: pcbi.1010761.s009.xlsx-Fib_GEMs-V3450
Genes (16): PRIMPOL, MRNIP, NEIL2, RAD1, ZNF331, RUBCN, ZNF792, VWA5A, RAB29, ACCS, MFGE8, ATG9A, ZNF540, HTRA1, RDH13, H3-5

Column: pcbi.1010761.s009.xlsx-Fib_GEMs-V3451
Genes (17): CKAP4, NEIL2, SNTB1, PARP6, RBBP5, ABHD15, AP5M1, KMT5C, CUL4A, PASK, NPLOC4, MIEF1, RAB31, PIP4P2, HFE, CLN8, KRT81

Column: pcbi.1010761.s009.xlsx-Fib_GEMs-V3452
Genes (16): PHF12, CXCL11, TOX, EPHB6, SAMD8, H2AC8, PITPNC1, SMAD9, SOD3, SLC18B1, ALG12, NSMAF, TUBB2B, CAV1, UBE2S, ARB2A

Column: pcbi.1010761.s009.xlsx-Fib_GEMs-V3453
Genes (16): ECM1, POLG2, LPAR6, GNPAT, ZNF526, SIRT1, TRMT2B, ZNF682, PABPC3, INSIG1, THUMPD1, ZNF736, ADAT1, IL33R, H2AZ1, JAG1

Column: pcbi.1010761.s009.xlsx-Fib_GEMs-V3454
Genes (18): SLX1A, S100A14, DHRS3, CEP135, FBXO48, TOB1, SCG5, C3, PROSER1, CABP4, NUP98, CCNB2, CBLB, CHD3, L3MBTL3, KRT13, ZNF525, NPIPA1

Column: pcbi.1010761.s009.xlsx-Fib_GEMs-V3455
Genes (17): SLC30A7, SYK, INAFM2, MED14, PHF2, MBOAT7, CSF3, C12orf76, FBXO31, NEMP2, ZNF692, CTSZ, FPR1, IFITM3, RNGTT, XRCC4, AGAP4

Column: pcbi.1010761.s009.xlsx-Fib_GEMs-V3456
Genes (15): FMNL3, ZNF461, HSPA6, PRPF39, SMOC2, CDC42EP3, TMEM116, AEBP2, ZC3H8, MORN3, LRP1, DUSP16, GPATCH2L, UNKL, POM121C

Column: pcbi.1010761.s009.xlsx-Fib_GEMs-V3457
Genes (17): MMEL1, MYL1, RNF6, HUS1B, TRAFD1, METAP1D, TRIM35, PHLDA1, C12orf60, DCTN4, POLG, CDYL2, ZNF256, FOS, FEM1B, COG2, HRH2

Column: pcbi.1010761.s009.xlsx-Fib_GEMs-V3458
Genes (18): HYCC1, HSDL1, AKT2, FBXW8, GCNT1, ZNF74, POLR2A, ARHGEF9, TSPAN1, LRRC14, RFX3, PRIMPOL, SEMA6B, FOXN2, ZC3H10, MIA2, TCF7, ENPP2

Column: pcbi.1010761.s009.xlsx-Fib_GEMs-V3459
Genes (17): IL6R, SH3YL1, TRPM2, TRAF3, CEP57, BLTP1, ACSS2, ZNF597, RNF146, AKAP7, KLHL12, EMILIN1, ATP5MGL, SPINT2, INO80B, MIA2, IL33

Column: pcbi.1010761.s009.xlsx-Fib_GEMs-V3460
Genes (18): TAS2R14, TRIM52, IGSF6, SEC24D, CAMK1D, SERPINE2, INAFM2, HOXD8, PYGO2, SH3TC1, TTC21B, GATA2, CEP162, TAF3, LCN2, TPK1, FLVCR2, HELZ2

Column: pcbi.1010761.s009.xlsx-Fib_GEMs-V3461
Genes (16): CFB, BCLAF3, PMP22, ZNF329, SLC11A1, SCO2, SLC12A6, PLEKHO2, CCL4L2, ZNF675, REC8, THY1, DENND6A, VCAN, TMEM267, TSC22D1

Column: pcbi.1010761.s009.xlsx-Fib_GEMs-V3462
Genes (15): TASOR2, EED, XPO1, LRRC28, CPM, SYCE1L, SLC2A11, KPNA2, KMT2D, TMOD2, RIMKLB, SPRR1B, RYBP, TP53INP1, TRAF5

Column: pcbi.1010761.s009.xlsx-Fib_GEMs-V3463
Genes (12): FBRSL1, MTF1, MAP1A, PCDH9, ERO1B, TIPARP, RAD9A, RB1, PGM2L1, CUL4A, ITGA9, HBA1

Column: pcbi.1010761.s009.xlsx-Fib_GEMs-V3464
Genes (18): ZNF573, CCNK, DNAAF2, KLF16, KLHDC7B, SNED1, DNAJB4, ANXA1, NAMPT, HBB, LRG1, SAP30, SLC22A15, SMG5, DGCR8, XYLT2, KRIT1, ZNF324

Column: pcbi.1010761.s009.xlsx-Fib_GEMs-V3465
Genes (18): SNX18, LAMB3, APOBEC3F, SLC25A44, LYG2, DCAF1, MTERF1, PMP22, AKT3, MPHOSPH9, OSBPL5, CCDC184, ZBTB41, ABCG1, PARP12, GPALPP1, CIPC, RBM27

Column: pcbi.1010761.s009.xlsx-Fib_GEMs-V3466
Genes (18): TXNDC16, CUL4B, N4BP2, C15orf40, TADA2B, LDB2, DBF4B, CAMK1D, PECAM1, WDTC1, MBNL3, DUSP4, SC5D, GOLGA8B, RAI14, UIMC1, GLYR1, FAM111A

Column: pcbi.1010761.s009.xlsx-Fib_GEMs-V3467
Genes (17): ATG7, PAQR6, XPC, SLC7A5, SETD1A, TSC22D1, SAA2, CD72, AGO1, ATXN2L, STK24, MNMIP1, NEO1, TNFRSF10D, NCOA3, SPOPL, CAPN10

Column: pcbi.1010761.s009.xlsx-Fib_GEMs-V3468
Genes (18): PCOLCE, C20orf204, TIMP3, POGK, ACTR3B, KDM6A, CTSC, N4BP3, STK38, ZBTB37, TAF13, BACH1, TNFSF4, TCTA, APLNR, LAMB1, LTO1, SLC30A4

Column: pcbi.1010761.s009.xlsx-Fib_GEMs-V3469
Genes (19): PTCH2, FN1, XPO6, SYNE2, PRMT9, ITGB4, COCH, DGCR6, ATR, SERPINB3, WDR89, MOAP1, IGFL2, DES, FBXW4, IL17RA, PTGDS, CREB5, ACCS

Column: pcbi.1010761.s009.xlsx-Fib_GEMs-V3470
Genes (15): TCAP, N4BP1, NNMT, STRN4, PHC2, RAD17, PAQR3, STK24, RFFL, HAS2, C2CD3, TBK1, HTT, ASAP1, ZNF799

Column: pcbi.1010761.s009.xlsx-Fib_GEMs-V3471
Genes (18): KRT4, TDRD9, GPATCH1, AP5Z1, APAF1, RNF44, PHKG1, CPVL, COXFA4L3, NOTCH4, TNIK, TNS2, ULK3, C5orf22, TOX2, S100A16, MTMR4, SLC12A6

Column: pcbi.1010761.s009.xlsx-Fib_GEMs-V3472
Genes (18): RNF38, MAP1A, ZNF335, GPRIN3, PLTP, CSTF2T, MPPE1, ATAD2, CNOT10, GTF3C1, BCL2, LTO1, MAP1LC3B2, SLC16A3, SPEN, HERC3, RAD1, ABCD1

Column: pcbi.1010761.s009.xlsx-Fib_GEMs-V3473
Genes (18): ASGR1, MAP1LC3B2, IFITM10, NEMP2, KCTD12, KRT6A, STAM, ATG14, ETV6, ZNF160, LRIG1, OPN3, GPRIN3, TMEM106A, KIF2A, AHCYL2, SMYD4, MBD2

Column: pcbi.1010761.s009.xlsx-Fib_GEMs-V3474
Genes (16): SLCO4A1, HACD4, PIP4P2, HEMK1, TOPORS, APOOL, GPNMB, DLC1, TMEM131, NLRP1, EEIG2, PGBD2, HARBI1, FLT1, PLEKHG2, ZNF43

Column: pcbi.1010761.s009.xlsx-Fib_GEMs-V3475
Genes (18): ZNF225, L1TD1, SETD1B, GPD2, CDAN1, PILRA, NAA25, ABHD10, ZNF431, TMEM158, CRTC3, ZNF25, BCKDHA, TAF1A, PCBP3, RANBP10, POMT1, IL11RA

Column: pcbi.1010761.s009.xlsx-Fib_GEMs-V3476
Genes (17): SIRPA, NAP1L5, WWP2, LRCH3, EPHB6, FGFR1, AK9, BCO2, ZSWIM1, C19orf47, TBC1D14, PTPN22, NAAA, CPEB4, PABIR2, MFAP2, ANKRD22

Column: pcbi.1010761.s009.xlsx-Fib_GEMs-V3477
Genes (16): GBA2, BAHD1, ARMH3, DYRK2, MAPKAPK2, NIPBL, KIAA0513, KCTD18, GPM6B, BCAS4, KLHL28, ELMO1, STRIP1, H2AC8, COL18A1, NRDE2

Column: pcbi.1010761.s009.xlsx-Fib_GEMs-V3478
Genes (16): TGFA, N4BP1, ALDH1A3, LGALS1, TMEM260, ANKRD55, TUBGCP2, PURA, BNIP3, TWIST2, GAPT, ARMC2, WDTC1, YTHDF3, XYLT1, ARMCX3

Column: pcbi.1010761.s009.xlsx-Fib_GEMs-V3479
Genes (17): CFL2, ANKMY1, SARM1, CD69, DSTYK, NCOA4, C6orf136, TCP11L2, COLEC12, MT1X, SOCS1, DENND4C, PMAIP1, GNB5, FNIP2, LENG1, HIVEP2

Column: pcbi.1010761.s009.xlsx-Fib_GEMs-V3480
Genes (15): TMEM182, KDM7A, ZBTB34, BORCS5, SENP7, MCOLN2, ZNF385A, SLC35E1, SAMD1, COL1A1, STIM2, DNASE1, ATP1B3, ZNF37A, COG8

Column: pcbi.1010761.s009.xlsx-Fib_GEMs-V3481
Genes (17): VMO1, GNGT2, RPS6KA5, TSGA10, NAA25, TUBA1B, PTGER4, SAMD8, CTBP1, APBB1, TSLIG3B, NCOA4, HNRNPLL, CD5, PARP6, PDZK1IP1, CAMK2G

Column: pcbi.1010761.s009.xlsx-Fib_GEMs-V3482
Genes (19): ATP6V0A2, DDX19A, RDH13, VPS41, ATXN7L2, VSTM1, CCDC3, HSDL1, HEATR3, MAP3K7, HERC1, RGS2, CHCHD6, TSLIG3C, KRT86, IKZF2, DOCK11, KRT14, COL6A2

Column: pcbi.1010761.s009.xlsx-Fib_GEMs-V3483
Genes (16): JOSD1, KDM5D, SMCHD1, LIMS2, GMPR, EEIG1, SEC23IP, NRP2, VPS18, ATF7IP2, TENT5A, CDAN1, HLX, STEAP1, FBLN1, ALDH1A3

Column: pcbi.1010761.s009.xlsx-Fib_GEMs-V3484
Genes (14): ARHGEF2, CTCF, ZSCAN25, COCH, RRN3, ANXA1, SENP5, MAGT1, ECM2, NRIP1, RABL2B, CWC22, HTRA1, PYROXD2

Column: pcbi.1010761.s009.xlsx-Fib_GEMs-V3485
Genes (18): ZNF738, KRT86, LOXL2, TMEM192, EHMT1, GMFB, SLC22A15, ASPSCR1, INTS15, CCL3L3, ALKBH6, TIRAP, BICRAL, SLC25A36, TMTC2, MAP1LC3A, RTP4, GPX3

Column: pcbi.1010761.s009.xlsx-Fib_GEMs-V3486
Genes (17): PTTG1, CCDC28A, AGL, NOD2, S100A2, SENP5, ANKRD37, PRKAB2, CCDC186, HELQ, SP140, ATP11B, ADHFE1, CNFN, TXN, DGKQ, SARDH

Column: pcbi.1010761.s009.xlsx-Fib_GEMs-V3487
Genes (18): IRAK2, ZNF569, MIDN, ZSWIM8, FBRS, OSGEPL1, BDP1, ADGRL2, ANKRD36B, TAGLN, SOX4, POU2F2, ZSWIM9, KIFC2, COL4A2, ZNF740, ITPRID2, TAF8

Column: pcbi.1010761.s009.xlsx-Fib_GEMs-V3488
Genes (19): HELLS, CNKSR3, BRSK1, KLF10, LRRC8B, SLX4, TET2, ABCD4, TUBB2B, GATAD2B, SPTY2D1, MAP3K7CL, TEPSIN, PPP1R16B, FOXJ3, RAB3GAP1, ZNF778, RAD51D, LRRC8D

Column: pcbi.1010761.s009.xlsx-Fib_GEMs-V3489
Genes (16): H6PD, STK39, NCKAP5L, KLF11, FDCSP, AP5Z1, CNNM2, ATP10A, AP3S2, PTGDS, UQCC5, SLCO2A1, CAPN12, HOXD8, NBPF20, NNMT

Column: pcbi.1010761.s009.xlsx-Fib_GEMs-V3490
Genes (17): CKAP2, CTBP1, INSIG1, GNB4, CAPS, EML3, MALT1, TRIM23, MCOLN1, PIK3C2A, SLC39A8, CACNA2D3, NUP98, FOXO1, PTPRB, HYPK, PAQR6

Column: pcbi.1010761.s009.xlsx-Fib_GEMs-V3491
Genes (19): VPS33B, NOL10, GPR183, PGBD2, RELN, DDIT4, MSC, STXBP4, ZNF263, NXF1, F2RL3, CACNA2D4, EFHC1, CDYL2, TFPI, ZBTB34, PDPN, STK38, COL9A3

Column: pcbi.1010761.s009.xlsx-Fib_GEMs-V3492
Genes (18): GDAP2, MR1, EIF3C, ASRGL1, PARD6B, CMPK2, SP3, CISH, PRRC2B, DSP, VWF, RDH5, TAF1, NR4A2, SUPV3L1, GGT5, ATG7, PPP3R1

Column: pcbi.1010761.s009.xlsx-Fib_GEMs-V3493
Genes (16): DCAF5, KIAA1958, KPNA5, KRT5, SOD2, SLX4, PMS1, BTN3A1, MGLL, SLC9A6, FBXO34, SMCR8, C2CD5, FBXL5, INTS6L, TLE1

Column: pcbi.1010761.s009.xlsx-Fib_GEMs-V3494
Genes (16): SLC16A11, ZNRF1, PLCL2, S100A8, ARID1B, RAI14, TSLIG2, HELQ, SAXO6, NPIPB5, GNGT2, TGFBI, MCAM, MAML1, PNPLA2, ATF3

Column: pcbi.1010761.s009.xlsx-Fib_GEMs-V3495
Genes (15): PCOLCE2, SRPX, APBB1, TEP1, PTPRN2, HINFP, BBIP1, SNCA, STXBP3, MPP7, PLAU, IL10, DUSP28, CBX7, CIDEB

Column: pcbi.1010761.s009.xlsx-Fib_GEMs-V3496
Genes (16): PARD6B, CCNY, PCNX4, ZNF550, STAM2, NKAPD1, ABCB10, EMP1, DPP8, TMT1A, SLC9A8, EGR3, EPHA2, NACC2, APOL3, IGSF8

Column: pcbi.1010761.s009.xlsx-Fib_GEMs-V3497
Genes (18): KYAT1, UBXN2B, ADAM28, ARMCX5, VMAC, PCNA, ZNF808, DZIP3, LGMN, CHFR, NCALD, ABCB4, NBPF11, AGA, XKR8, TNFRSF8, SLC60A2, SUSD1

Column: pcbi.1010761.s009.xlsx-Fib_GEMs-V3498
Genes (16): GOLGB1, NUPR1, ANXA1, GNL3L, KLHL2, ZNF765, KIF5C, ZNF527, FBXO9, UNC119, FCSK, NEIL2, PLCE1, ZNF652, MAP1LC3B2, SUN1

Column: pcbi.1010761.s009.xlsx-Fib_GEMs-V3499
Genes (18): B4GALT1, KIAA0825, POC1B, PYROXD2, YBX3, RGPD5, CCDC32, NDRG1, LRRC37B, C6orf47, BRD1, EMP1, GDPD5, OSBPL7, KMT5B, COL1A1, OAS3, SLC25A24

Column: pcbi.1010761.s009.xlsx-Fib_GEMs-V3500
Genes (14): EML3, NFATC2IP, KCTD12, TOPORS, TSGA10, GAB2, LRRC8B, POC5, SLC35A1, GALK2, TMEM192, FCHSD1, ZNF282, KDM2A

Column: pcbi.1010761.s009.xlsx-Fib_GEMs-V3501
Genes (17): MTM1, NPEPL1, NEK5, SMAD3, TRIM21, GAPDH, PRMT9, NBPF3, CBR4, ARL5B, FYRD1, C5orf63, HMGCR, PLPP3, CFD, SYNE2, RXRA

Column: pcbi.1010761.s009.xlsx-Fib_GEMs-V3502
Genes (17): HSPH1, CMIP, CMC1, RBP1, PRCP, RARA, DFFB, ZBTB22, COL6A1, LAG3, TRUB1, FNDC3B, ACVRL1, BEX2, DTNBP1, CFP, MADD

Column: pcbi.1010761.s009.xlsx-Fib_GEMs-V3503
Genes (14): PDP1, POU2F2, KDM7A, THAP7, GOLGA8Q, CAV1, CHSY1, CPD, PLPPR2, OAS3, COL12A1, RAB12, SNAI2, GAB1

Column: pcbi.1010761.s009.xlsx-Fib_GEMs-V3504
Genes (18): AOPEP, ID3, PRSS22, SARM1, PRF1, CBLB, SLC30A7, ZMYM5, NIPAL3, MPRIP, ACLY, KIDINS220, S100A13, NEDD9, ADCY4, DMXL1, IL7R, TLR2

Column: pcbi.1010761.s009.xlsx-Fib_GEMs-V3505
Genes (16): ZNF155, TUBGCP2, C2orf76, SCYL3, CSTF2T, SNAPC1, AKR1B10, TGFBRAP1, COX18, LHFPL6, HPGD, FES, ZFP82, AGFG2, COL7A1, SCN9A

Column: pcbi.1010761.s009.xlsx-Fib_GEMs-V3506
Genes (18): PLK2, ADHFE1, SERP2, TDO2, SLC16A4, MED13L, CD300E, TCEAL9, CTSC, LINS1, RIF1, DENND3, MTHFSD, SST, MX2, PLXNB2, GARIN2, DPF3

Column: pcbi.1010761.s009.xlsx-Fib_GEMs-V3507
Genes (16): SERPINB7, DDIT4, PMS1, BRPF3, FILIP1L, HERC2, NCOA4, SLC9B1, PEX39, PDE6B, TET3, TAPBPL, ANGEL2, CNN3, PLCG2, PROB1

Column: pcbi.1010761.s009.xlsx-Fib_GEMs-V3508
Genes (14): SIPA1L3, DHX58, MGA, NCOR2, PLCG2, CUL3, POLR2A, TCEAL9, MIB1, COL17A1, ZNF25, USP18, POC1B, RAB29

Column: pcbi.1010761.s009.xlsx-Fib_GEMs-V3509
Genes (15): STC2, CUX1, MPRIP, KMT2B, TRMO, DOCK10, RNF111, RHOQ, BCL6, DYNLL2, PMEPA1, RASSF4, HAS2, MTFP1, CCL4

Column: pcbi.1010761.s009.xlsx-Fib_GEMs-V3510
Genes (17): OSGEPL1, DDX51, ZNF354B, DLC1, HDDC3, ZNRF2, MT1E, LDLR, KDM1B, HSP90AA1, DNAJC10, KIDINS220, CLN8, CNBD2, BPGM, MYC, TNRC6A

Column: pcbi.1010761.s009.xlsx-Fib_GEMs-V3511
Genes (17): SYT15, SELENOM, SPTY2D1, CAAP1, ARHGEF6, NPEPL1, EVI5L, TMEM63A, C1orf54, PGPEP1, BEX2, CXCL3, TRAFD1, TRAF6, ZNF836, CTSB, BEX4

Column: pcbi.1010761.s009.xlsx-Fib_GEMs-V3512
Genes (18): CCPG1, IL13RA1, ASCC3, NBPF15, RBSN, SDR42E2, DCN, POLRMT, MMP9, NKRF, XRN1, ZNF225, ACOT7, RRN3, DHFR2, TMEM182, TMEM156, IRF8

Column: pcbi.1010761.s009.xlsx-Fib_GEMs-V3513
Genes (18): ALDH3B1, SCAF4, SPRR2E, TET2, CD59, TTC12, MCM3AP, COLEC12, SEPSECS, ATP1B3, MED17, ZSWIM4, UBN2, SEMA4A, USF1, TMEM135, ACOX1, GLUL

Column: pcbi.1010761.s009.xlsx-Fib_GEMs-V3514
Genes (17): CHD3, FBLN1, CFL2, ZC3H6, RFX3, GPD1L, BOLA2B, GDPD5, PRKAG2, IQCN, GPATCH1, C6orf47, CCDC30, RORA, XPA, ARL14EP, HSPB1

Column: pcbi.1010761.s009.xlsx-Fib_GEMs-V3515
Genes (14): HEMK1, CAV2, LY96, ICAM1, DPF2, PHKG2, ZC3H6, UBXN2B, ARNT, CYB5R1, S100PBP, ZNF467, DNAJA4, GPALPP1

Column: pcbi.1010761.s009.xlsx-Fib_GEMs-V3516
Genes (13): NECTIN4, GUCY1A1, NUP58, NXF1, ZNF540, PCDH17, LAPTM4A, ATP13A3, LAMP3, MLKL, SPOCK2, RHOB, MBD2

Column: pcbi.1010761.s009.xlsx-Fib_GEMs-V3517
Genes (16): CERT1, CPNE2, SRGN, CEP126, COL12A1, PLCL1, KMT2D, NRF1, MMS22L, CLMN, DYRK1A, POU2F1, GIGYF1, ORMDL3, SETD4, IKBKE

Column: pcbi.1010761.s009.xlsx-Fib_GEMs-V3518
Genes (16): BBIP1, CEP295, APAF1, KIF2A, ANKRD36B, SLC25A26, FKBP4, EGFL7, ARPIN, WDR5B, ERMN, SLC25A36, NR2C2, ELL, WDR89, PRRX1

Column: pcbi.1010761.s009.xlsx-Fib_GEMs-V3519
Genes (14): RNF38, PIK3C3, PPP1R10, NTNG2, PRPS1, COQ7, ZNF678, ZNF385A, ANPEP, GALK2, ZNF684, C12orf76, CHMP6, TMF1

Column: pcbi.1010761.s009.xlsx-Fib_GEMs-V3520
Genes (16): ARID4A, MPP1, KCNN4, SMARCA2, PGGHG, TSLIG3B, AASDH, TPRG1, PIK3R3, RELCH, TCEAL9, ABHD13, CHST2, LRG1, KLF10, ARID3A
